Gene lists read by software from the paper's tables and supplementary files (Rummagene). Names were converted to human gene symbols, whatever the organism studied; row order is not kept.

Genes (10): AKT1, AKT2, AKT3, EGFR, GOLPH3, PDK1, PIK3CA, PIK3R1, PTEN, WEE1
Column: 1471-2407-13-545-S2.pdf-0-Unnamed_0; 1471-2407-13-545.pdf-10-Genes; 1471-2407-13-545.nxml--Genes
Caption: and to TBP (NM_003194) as endogenous mRNA control. Primers are listed in Additional file **2**  Additional file 2: Table S2Oligonucleotide primer sequences for RT-PCR analysis  Click here for file

Paper: PMC4225603
